Paper: PMC9846531
Source: Rummagene, which extracts columns of genes from supplementary tables. Genes are given as human symbols even where the study used another organism, and not in the table's order.

Column: Table_1.docx-4-Genes
Caption: similarity (35) between the candidate genes and to be included in the analysis ( **Supplementary Table 1**)  Click here for additional data file
Genes (38): BIRC5, BLNK, CCL19, CCL21, CCL26, CD19, CD36, CD79B, CDK1, CEACAM1, CEACAM6, CR2, CXCL2, CXCL6, CXCL8, FOS, FOXJ1, HLA-C, IFI27, IL13RA2, IL1A, IL1RAP, ISG15, ITGA5, LTF, NT5E, PLAU, RORC, S100A8, SAA1, SPN, TGFB2, TNFRSF11B, TNFRSF13C, TNFSF10, TREM1, TTK, VEGFA
